Paper: PMC9263606
Gene lists read by software from the paper's tables and supplementary files (Rummagene). Names were converted to human gene symbols, whatever the organism studied; row order is not kept.

Column: DataSheet_2.csv--Supplementary_Fig_2_Detailed_list_of_the_result_from_Cox_regression_analysis_of_the_CD8_T_cell-related_prognostic_genes_ccRCC_vs_papRCC
Caption: genes were found to be associated with the prognosis of ccRCC (Figure 3A and **Supplementary Figure 2**)  Click here for additional data file
Genes (610): ABI3 ACADVL ACAP1 ACTN4 ADD3 ADI1 ADIRF AKR1C3 ALDOA ALDOB ALOX5AP AMD1 ANAPC16 ANKRD11 ANKRD28 ANKRD36 ANKRD36C ANKRD44 ANXA1 ANXA5 ANXA6 APBB1IP APLP2 APOBEC3C APOBEC3G APOC1 APOE APP APRT ARAP2 AREG ARF5 ARHGDIB ARL4C ARL6IP5 ARPC1B ASS1 ATF4 ATOX1 ATP1A1 ATP1B1 ATP1B3 ATP5F1E ATP5MC2 ATRX ATXN1 B4GALT4 BATF BAX BAZ1B BCAS2 BCL2 BIN2 BIRC3 BIRC6 BLOC1S1 BPGM BRD2 BTG2 BTN3A1 BTN3A2 C12orf75 C1QA C1QB C1orf56 C3 CALM1 CALM3 CAMTA1 CAPG CAPZA1 CAPZB CARD16 CASP1 CBLB CCDC167 CCL3 CCL4 CCL5 CCND2 CCND3 CCNH CCSER2 CD2 CD247 CD27 CD37 CD3D CD3E CD3G CD44 CD47 CD52 CD55 CD69 CD74 CD82 CD84 CD8A CD8B CD9 CD96 CDC42SE1 CDC42SE2 CDK5RAP3 CEBPB CEBPD CEMIP2 CEP78 CHMP1B CHMP4A CHORDC1 CHST11 CIB1 CIRBP CITED2 CKLF CLDND1 CLEC2D CLIC3 CLPP CLU CMPK1 CNN2 CNPY3 COPE CORO1B COTL1 COXFA4L2 CREBZF CREM CRIP1 CSRNP1 CST3 CST7 CSTB CTSA CTSB CTSC CTSD CTSS CTSW CYB5A CYB5B CYCS CYLD CYTH1 CYTH4 CYTIP DBI DCXR DDB2 DDIT3 DDIT4 DDX17 DDX21 DDX24 DDX3X DEDD2 DEFB1 DHRS7 DIP2A DNAJA1 DNAJB1 DNAJB4 DNAJB6 DNAJB9 DNAJC1 DOCK8 DRAP1 DSTN DUSP1 DUSP2 DUSP4 ECHS1 EEF1D EFHD2 EGR1 EIF1 EIF1B EIF3H EIF4A1 ELOVL5 EMB EMP3 ENO1 EOMES EPAS1 EPS15 ERAP2 ERICH1 ERP29 EVI2B EVL FAM133B FAM177A1 FAM53C FCER1G FCGR3A FGFBP2 FKBP11 FKBP1A FKBP8 FLNA FNBP1 FOS FOSB FOSL2 FUS FXYD2 FYB1 GABARAP GADD45B GALM GAPDH GATM GBP2 GBP5 GCC2 GIMAP7 GLUL GNG2 GNLY GOLGA8A GOLGA8B GPR65 GPRIN3 GPX1 GPX3 GRN GSAP GSN GSTP1 GYPC GZMA GZMB GZMH GZMK GZMM H1-10 H3-3B HAVCR2 HBA2 HCLS1 HCST HDDC2 HELZ HEXIM1 HINT1 HIPK2 HLA-A HLA-B HLA-DMA HLA-DPA1 HLA-DPB1 HLA-DQA1 HLA-DQB1 HLA-DRA HLA-DRB1 HMGB2 HMGN1 HMGN2 HMGN3 HNRNPA1L2 HNRNPH2 HNRNPLL HNRNPR HOPX HP1BP3 HSP90AA1 HSP90AB1 HSPA5 HSPA6 ICAM2 ICAM3 ID2 IER2 IFI16 IFI27L2 IFITM2 IFITM3 IFNG IGFBP5 IGFBP7 IKZF3 IL10RA IL2RB IL2RG IL32 INTS6 IQGAP2 IRF1 IRF2 IRF3 ISCU ITGA4 ITGB1 ITGB2 ITM2A ITM2C ITSN2 JUN JUNB JUND KHDRBS1 KLF2 KLF3 KLF6 KLF9 KLRB1 KLRD1 KLRF1 KRTCAP2 LAPTM4A LAPTM5 LAT LCK LCP1 LCP2 LDHA LDHB LGALS1 LIMS1 LITAF LMNA LPXN LSM3 LSP1 LTB LYAR LYST LYZ MAFF MAPK1 MBNL1 MBP MCL1 MDFIC MGAT4A MGP MIEN1 MIF MIOX MPC1 MRFAP1 MS4A6A MSI2 MT-ATP6 MT-CO1 MT-CO2 MT-CO3 MT-CYB MT-ND1 MT-ND2 MT-ND3 MT-ND4 MT-ND4L MT-ND5 MT-ND6 MT1E MT1G MT1X MT2A MTSS1 MYADM MYCBP2 MYL12A MYO1F MYOM2 MZT2A NABP1 NAP1L4 NBEAL1 NCKAP1L NCOR2 NDUFA3 NELFCD NFE2L2 NFKBIA NFKBIZ NIBAN1 NICOL1 NKG7 NKTR NNMT NOSIP NPC2 NPIPB5 NR4A1 NR4A2 NUDT4 OAZ1 OGA OPTN OST4 OXNAD1 PAG1 PAK2 PARK7 PARP1 PARP14 PARP8 PBXIP1 PCSK7 PDCD4 PDE4DIP PDZK1IP1 PER1 PET100 PGK1 PHF20 PHYKPL PKM PLAC8 PLEK PLP2 PMAIP1 PNISR PNRC1 PPDPF PPP1R15A PPP1R2 PPP2R5C PPT1 PRDM1 PRF1 PRPF38B PSAP PSMB9 PSMC6 PSTPIP1 PTBP3 PTGER2 PTGER4 PTP4A2 PTPN12 PTPRC PTPRE PYCARD RAB11FIP1 RAB1A RAB27A RAB29 RAB9A RAD21 RAP1B RASGRP1 RASGRP2 RBCK1 RBL2 RBM39 RBM4 RBM6 RBPJ RCAN3 RCSD1 REL RESF1 RGCC RGS1 RGS10 RHOB RIPOR2 RNASET2 RNF125 RNF145 RNF19A RNF213 ROMO1 RORA RPL17 RPL28 RPL36A RPL41 RPLP0 RPLP1 RPS19 RPS2 RPS24 RPS26 RPS27 RPS28 RPS29 RSBN1 RTN4 S100A10 S100A11 S100A4 S1PR5 SAA1 SAA2 SAP18 SAT2 SBDS SDCBP SELENOH SELENOK SELENOP SERPINA1 SERTAD1 SFPQ SH2D1A SH3BGRL3 SH3BP5 SH3KBP1 SIRPG SIT1 SKAP1 SLC25A5 SLC2A3 SLC4A7 SLFN5 SLIRP SMC4 SNRPD2 SOD2 SORL1 SP100 SPCS1 SPOCK2 SPON2 SPP1 SRGN SRSF3 SRSF5 SSU72 STAT1 STK17A STK17B STOM SUB1 SUCLG1 SUN2 SYNE1 SYNRG SYTL3 TACC1 TAGAP TANK TAPBP TBC1D10C TBC1D4 TC2N TCF7 TES TFDP2 TGFB1 TGFBI TGFBR2 TGOLN2 TIGIT TIMP1 TIMP3 TIPARP TLE5 TMPO TMSB4X TNFAIP3 TNFRSF9 TOB1 TOB2 TOX TPI1 TPR TPST2 TRAF3IP3 TRIM22 TSC22D1 TSC22D3 TSPO TSPYL2 TSTD1 TTC38 TTN TUBA1A TUBB TUBB4B TUT4 TYMP TYROBP UBB UBL5 UBXN4 UGP2 UMOD UPP1 UQCR11 UQCRFS1 UTRN VAMP8 VIM VPS13C VPS37B WIPF1 WNK1 XPO1 YBX1 YPEL5 YWHAH ZBTB16 ZBTB38 ZC3H7A ZC3HAV1 ZEB2 ZFAND5 ZFP36 ZFP36L1 ZMYM2 ZNF638 ZNF90

Column: DataSheet_2.csv--Unnamed_4
Caption: genes were found to be associated with the prognosis of ccRCC (Figure 3A and **Supplementary Figure 2**)  Click here for additional data file
Genes (27): AMD1 BCAS2 CALM1 CAPZA1 CAPZB CCSER2 CHMP1B CIB1 CNPY3 CORO1B DRAP1 HMGB2 HMGN1 INTS6 IRF3 KRTCAP2 LAT NAP1L4 NBEAL1 NPIPB5 PPP2R5C PTP4A2 REL RORA RSBN1 SAP18 TOB2

Column: DataSheet_3.csv--Unnamed_1
Caption: and SAP18 were found to be relevant to ccRCC survival rates (Figure 3B and **Supplementary Figure 3**)  Click here for additional data file
Genes (10): AMD1 CCSER2 CIB1 DRAP1 HMGB2 HMGN1 NPIPB5 PTP4A2 RORA SAP18
